Paper: PMC11143921
Source: Rummagene, which extracts columns of genes from supplementary tables. Genes are given as human symbols even where the study used another organism, and not in the table's order.

Column: jciinsight-9-172312-s020.xlsx-Supplemental_Table_1-Unnamed_1; jciinsight-9-172312-s021.xlsx-Figure_2-Figure_2A_-_IL-6_ng_mL
Genes (171): ALDH6A1, MRPL34, NDUFS2, FDX1, CYB5R3, ATP6V1D, NDUFB2, RHOT1, ATP6AP1, LDHB, NDUFS8, NDUFB6, AIFM1, SLC25A20, NDUFA5, RHOT2, ACADM, MDH2, TCIRG1, NDUFS4, MGST3, ISCA1, SUCLA2, NDUFC2, VDAC1, IDH2, ECH1, GLUD1, SLC25A4, ISCU, ATP6V1F, NDUFB5, NDUFA1, SDHA, HTRA2, MRPL15, MRPS12, NNT, ECHS1, SUCLG1, COX7C, ETFB, COX4I1, CPT1A, ACADSB, TIMM9, OAT, COX7A2L, COX8A, UQCRB, GPI, NDUFA8, COX6C, BAX, DECR1, LRPPRC, DLST, MRPL11, ACAT1, HSD17B10, DLD, MRPS22, ATP6V1G1, LDHA, TIMM10, ATP6V0E1, COX17, ETFA, HCCS, ATP6V1C1, ACADVL, MTRR, NDUFC1, NDUFA2, POLR2F, ACAA2, MRPL35, MRPS15, ACO2, MFN2, NDUFB1, PDHX, NDUFA7, IDH3G, CYB5A, OXA1L, TIMM8B, PHB2, PHYH, CYC1, GRPEL1, TIMM17A, HADHB, GOT2, RETSAT, NDUFS3, COX5B, NDUFB3, NDUFB7, SURF1, SUPV3L1, NDUFV2, GPX4, UQCRQ, SDHC, SLC25A12, SDHB, SLC25A6, SLC25A11, OGDH, COXFA4, NDUFA9, COX15, TOMM22, PDHA1, IDH1, POR, PMPCA, IDH3B, CASP7, ALAS1, ATP6V1H, CYCS, NDUFS7, UQCRH, COX5A, UQCRC2, NQO2, COX6A1, COX7B, VDAC3, UQCRFS1, NDUFV1, COX7A2, CS, ATP1B1, SLC25A3, HADHA, NDUFA3, UQCRC1, PRDX3, COX6B1, NDUFB8, IDH3A, FH, MTX2, MDH1, PDK4, SLC25A5, MRPS30, ETFDH, PDHB, OPA1, ATP6V0B, HSPA9, NDUFAB1, SDHD, NDUFS1, AFG3L2, DLAT, ACAA1, COX10, MTRF1, BCKDHA, IMMT, NDUFA6, ABCB7, ATP6V1E1, MRPS11, FXN, ATP6V0C

Column: jciinsight-9-172312-s021.xlsx-Figure_1-Figure_1A_-_Basal_OCR_pmol_min
Genes (48): HHEX, TXN, SELENOS, PTPA, EGLN2, IPCEF1, SCAF4, GCLC, FTL, GSR, MBP, SOD2, LSP1, GLRX2, TXNRD2, STK25, ATOX1, G6PD, NDUFS2, SOD1, CAT, SRXN1, ABCC1, PRDX6, GPX3, HMOX2, PRDX2, LAMTOR5, GCLM, PRDX4, PRDX1, CDKN2D, OXSR1, MSRA, GLRX, JUNB, NDUFA6, GPX4, MPO, PRNP, MGST1, ERCC2, PDLIM1, TXNRD1, FES, NQO1, SBNO2, PFKP

Column: jciinsight-9-172312-s021.xlsx-Figure_5-Figure_4A_-_DDIT4L_expression_log2
Genes (28): IL12A, CCL5, CCL20, CXCL5, IL6, IL1B, CSF2, TGFB2, CCL18, IL1A, CCL2, IL1RN, CCL3, TGFB1, CXCL8, CCL13, CXCL10, TNF, CXCL6, IL18, CXCL1, CSF1, IL10, CXCL2, CCL4, IL18BP, CCL11, TGFB3

Column: jciinsight-9-172312-s021.xlsx-Supplemental_Figure_2-Supplemental_Figure_1A_-_expression_of_genes_in_the_GO_pathways_mitochondrial_fission_or_mitochondrial_fusion_log2
Genes (59): INF2, BNIP3, MUL1, MTFR1L, AP3B1, MYO19, MAPT, RCC1L, PID1, TFRC, ADCK1, KDR, SPIRE1, BAX, BAK1, USP30, LRRK2, HUWE1, RALA, OMA1, AFG3L2, ZDHHC6, FIS1, DDHD2, MCU, MTCH2, MTFR2, PPARG, CYRIB, COX10, BCL2A1, MIGA1, TMEM135, DDHD1, PGAM5, MTFR1, MFF, CHCHD3, MIEF1, DNM1L, PLD6, AURKA, STOML2, MTFP1, STAT2, MFN2, VPS35, UCP2, GDAP1, PARL, MFN1, RALBP1, THG1L, MCL1, PINK1, MIGA2, SLC25A46, OPA1, VAT1
